Paper: PMC8725158 (part 2 of 2)
Source: Rummagene, which extracts columns of genes from supplementary tables. Genes are given as human symbols even where the study used another organism, and not in the table's order.

Column: Table3.XLS-Sheet7_F3vsF2_475DEGs-Gene
Caption: Click here for additional data file
Genes (466): CFAP161 TERF2IP LY6E B3GNT2 THYN1 IRAG1 MFSD2A TDRP CA7 GOLGA1 KCNK5 TDP2 SERTAD4 TVP23A CNTF ADAR SPHKAP STN1 FBXO11 ARHGAP18 PRTFDC1 IGFBP4 DHCR24 CPSF6 TGFB3 SENP8 NUS1 C17orf75 NOXO1 CWH43 TUBGCP6 IDS PEX1 NCK2 MLF2 VGLL4 NUP58 CTDSPL2 LAMB3 ANKRD10 GFRA3 FABP7 MDFIC OSTF1 AQP12A RASL11A MTO1 FAM171B BUD13 DKK3 GPRIN2 RPL12 PTPN2 GABBR2 FAM43A CERKL MGLL M6PR MNS1 MRPL40 CHST10 TPPP CNST ANGPTL4 WASL TMEM14A HGS NCF4 GDI2 IFT57 HOXB3 SLC7A9 LYSMD3 FBXL7 CNOT10 TRIM25 DNAJC10 HDHD2 EFHC2 CEP15 FIG4 OGFR SNUPN RBPMS CDC42SE1 TFPI2 MIEF1 INF2 PTPDC1 DPH7 FAM91A1 PECR INTS9 HNRNPD ADNP2 ARFRP1 RNF217 APOBEC2 LSM14A CDC27 MTHFSD SNX9 PAIP1 GPN2 FOXN4 SHQ1 GYS2 EPDR1 NR1D2 SIRT5 CCDC91 WASHC5 MIPEP CTNS SNCAIP CTTNBP2 ZDHHC3 CNTD1 TMEM231 TRMT61A ELOVL1 LIMD1 HSPBAP1 ETAA1 ZAR1 SHTN1 AKAP17A ARFGEF3 SPAST UBE2E3 MEAK7 METAP2 MTFR1 DNAJC21 SBK1 SFRP1 STIL GUF1 TIPRL MTBP RBPMS2 RHOC KICS2 RSPH9 PTS DAG1 ARL9 AQP4 C5orf22 BCO1 MSMO1 MITD1 MED17 ATP5F1D SLC16A10 PCGF6 DHRS7 CEP20 POLR3H KLHL18 CDK7 SH3KBP1 HPGDS STEEP1 ACAT2 AAMDC HSD3B1 IQCE SAP130 SUMF1 POLRMT PCYT2 WDR3 EIF2S2 CHGB AFAP1L2 PLPP6 GPA33 CCDC77 IHH RSL24D1 IPO9 SIKE1 FECH OTX2 TEX9 PPM1E FAM241A VEZF1 RNFT1 VWCE PRPF38A NHERF2 SUPV3L1 SEC13 USP14 CAST BUB1 TDRD7 SLC12A9 CCDC13 PACC1 SLC35F3 MYBPH TAF3 RRP9 CYBA RTN4RL1 PRSS35 POT1 TSPAN10 TCOF1 ETV6 GTF2H5 TCP1 APIP ETS2 OLFML2A GEMIN2 B4GALT4 PTGFRN CLRN2 SLC45A3 PIK3R4 ZFC3H1 ASS1 QSER1 N4BP1 NFX1 SLC45A2 ZHX3 CDC37L1 MEIG1 TSPAN13 IFT74 CREG2 ARHGDIB UBLCP1 MYOT TTLL1 PINX1 RPAIN ZNF385C NCEH1 COL6A2 WDR19 TNFSF13B NPNT ZNF518B GTPBP10 IL2RG PCIF1 MED1 DGKQ RGS16 CCNL1 TXNDC11 TCF25 TUBGCP4 CRIP2 CCDC34 IP6K1 BNIP3L TXNL4B SUN1 RBM47 WDR53 POLQ SLC35G1 RPL27 SORBS1 C11orf87 SUDS3 PSPH KLF10 INTS15 PIK3C3 MTMR14 SNAI1 MT-CO3 DCBLD1 STAT6 FANCB HPSE CACYBP ELP6 SLC60A2 RBMS1 CASP10 ADORA2B ZBTB33 EVC2 BCKDHB BTG4 C6 TFPI RACGAP1 ING4 EIPR1 UBE2G1 BCHE GEMIN6 PNPLA2 SLC25A15 ZBTB21 UBE2T CLPTM1L ZFPM2 RBM20 EMP2 CNR1 NDC1 PPP1R15B RAB33A GNG4 SLC60A1 SPG21 IL10RB ZNF385B UBIAD1 DHRS3 CBR4 IRF4 MTRF1 TOR1AIP2 DRC3 NPTX2 RGS9BP SELENON ZC3H14 AP4S1 BID DNTT PNPLA4 CDIP1 ARIH1 SMIM15 HLX NNT FIP1L1 RPN1 SH3BP5 FUBP3 TULP4 QTGAL ZFYVE21 OCSTAMP FAM120A NECAB1 HBP1 BET1L CUL5 SLC39A11 ALYREF ASH2L SHISAL1 TAB3 WNT6 WDR91 NPR3 SRSF10 DYM ENTREP2 ECHDC2 KIF23 COP1 CLP1 CDCP1 MPHOSPH9 TMEM259 ANKZF1 DISC1 CEP19 THNSL2 KLF3 RHBDL3 METAP1 AMDHD2 COBLL1 SP3 SLC30A6 CACHD1 TNS4 TRIM7 FN1 POLR1C CCNA2 ING3 NME5 NOL10 DUSP29 ABHD5 SACK1B DUSP22 PAN2 RGS2 RABL6 CDC42EP1 GPR63 VPS26A ADNP PI4KB SH3PXD2A CSRNP3 PTEN HSD11B1L CALML3 TMPO ABAT CNOT4 FOXO1 NCAPD2 CHLSN CASP8AP2 ZFP36L1 LBH MEST USP53 GBA2 DNA2 FMOD PPA1 RFX6 HSD11B2 VAC14 SOSTDC1 RAB3IL1 GDAP2 MEF2A NOLC1 ADK RSF1 COX15 PSKH1 P2RY14 TCF21 RNH1 CFAP100 TCEA1 SPRYD3 SLC2A13 EEA1 RAD23B LRIT1 RHNO1 RPRD2 TXLNB OAZ1 MCM2 LSM3 WDR12 SFRP4 HOMER3 TM6SF1 GPRC5B DTL ISM2 NXPE3 RNF103 KIF25 SLC18A3 AKR1A1 ZFAND1 ATXN10 RAB9B C1orf50

Column: Table3.XLS-Sheet8_F2vsF1_723DEGs-Gene
Caption: Click here for additional data file
Genes (713): FAABTP PCGF5 HMOX2 ASPH NDFIP1 SSBP3 MTCH1 GALM STEEP1 SLC32A1 MCM8 HADH IFT20 CEP120 RNF169 MVD ADA2 MPI DGAT2 TSPAN3 ITPKB TSTD2 NUCB2 SUPV3L1 MTRR SLC16A12 SNAP23 VDR MEAK7 SLCO3A1 SLC31A2 PDXK WHAMM PABIR1 PDCD7 AK4 POLR1C UBIAD1 GNPNAT1 FAM161A GK5 ATP5F1D CHCHD6 CHID1 L2HGDH POLL ARG2 SHLD2 NAP1L1 DUS1L ADAP2 WDR53 NHP2 EFCAB5 SBSPON SERINC4 SCO1 SHTN1 GID8 TMEM114 CLCN6 SLC10A4 GNG10 TAPT1 TEF UGCG IL13RA1 MYG1 LRWD1 MAK16 RGP1 ATP5PD COPS7B ASB12 HIKESHI CISH BFAR CCDC91 PLAG1 NFE2L2 EXOSC10 CALHM2 SIK3 USP3 SCAP SPRED2 PHAX RADIL COA3 CCNB3 PACC1 TXLNG CRIP2 AARSD1 GPR50 GRPEL2 TAMM41 AATF GTF3C5 SS18L2 TNFSF13B MRPL15 ST3GAL3 SPPL3 RAI2 TCEA1 NSG1 B9D1 MDK BTBD17 NR1H3 ANKRD6 ERCC3 MTO1 VTN GNL2 IHH RTN4IP1 WDR12 ZFPM2 MRAS FH CCNYL1 EMG1 PPCDC TBCK NSDHL NUS1 NAB1 AAMP SYAP1 COG7 LTC4S SKP2 FTH1 ZNF236 DNTTIP1 TANK PRKAB1 TCP1 UBA2 CENPH MED30 F13A1 KLHL33 KEAP1 MSX1 MTNR1A MTRF1 POLR3H HYPK ATF4 COG3 NPRL2 PPIA SSU72 CERKL ACYP1 RNF103 NDP BBS10 TNS4 DCXR PTRH2 PDLIM4 SMPD1 MCPH1 TXNDC11 POF1B RNH1 SIRT6 IGFBP5 SNAPC3 SRP14 CLDND1 MITF SH3PXD2A TSPAN13 WSB2 NARF PPP2R3C NSMF CCSER2 MTURN UBN2 GET1 MCMDC2 MSI1 PROCR VTA1 LCORL HDHD5 SH2B3 SLAIN2 SAMD11 NUSAP1 PLEKHS1 CIDEC GJC2 C2CD2L DNAL4 GSPT1 SRFBP1 FICD AFAP1L2 RBBP5 MT-CO3 EIF4G2 HSPBAP1 PALM2AKAP2 PSMD2 G3BP1 WDR27 MAP2K4 IP6K1 GALC TRIM59 PDCD4 RAVER2 DNAJB12 PIGK ALDH4A1 MRPL16 FEM1B VWC2L NDUFS7 NUDCD3 NCBP1 CDC7 AK2 SWT1 ITGB1BP1 USP14 SNRPG KDELR3 TARDBP KIAA1549 ELOVL4 EEA1 CMTR2 DDX18 NFKBIA DNAJA2 PTPDC1 HPSE NKX6-3 METTL16 FLAD1 SKI AFTPH PROC FYTTD1 FBXO7 ATP5IF1 BHLHE40 ZC2HC1A SRSF6 DNAI3 SLC25A33 MEIG1 SMO CLNS1A CCDC47 LRRC58 STAR CUL5 NMRK2 KLF6 SURF2 IL2RG USP42 ACER3 MRPL43 MAD2L2 SCAF11 SLC19A2 CFAP161 SLC68A1 VPS37B PARP12 MYO6 KLHL42 ATG4A WLS CERT1 HPF1 POLK UBE2L3 MPC2 EIF4EBP1 AGRN CD8B CUTC FBXO9 COL9A3 NDUFA6 U2SURP SLC8B1 PIP4P2 MEF2D GCSH SAMD13 KDM8 CYSTM1 PLBD1 LSM14A ETAA1 HOXC9 VPS72 SGSH PPA1 PDHA1 RAB43 GMPR SNW1 FABP6 TCF21 PES1 TRAPPC13 AKAP7 GSR HRH3 BICC1 APTX FBXO11 ABCA3 HINT2 CHRDL1 ING3 SART3 TNNC2 KHDC4 PAN2 HAUS6 NDUFB4 GALR3 TMEM45A PITHD1 IRF8 TBX20 THNSL1 TAGLN DAP3 SEC13 ARID3B MSH2 ANKRD9 ATP4B EIF4EBP2 ETFA TBC1D16 ZAR1 PUS7L ZBTB44 COPS3 BOK SPAG16 MYBBP1A PRCC MCAT SCG2 ELMOD1 MOB3C HPS3 MRPL51 EFHC2 ISM2 PNLIP DHDDS RNF180 ANKRD27 INCENP CKAP2 NUCKS1 ARMC9 PTS CEP19 TKFC PTRHD1 LASP1 VPS50 CSTA DCAF5 TTC28 CC2D1B EIF4E2 TUBGCP3 GPD2 NPC2 PIN4 TM6SF1 FCSK NSMCE1 GCLC UTP4 CFAP99 NPRL3 SNRPB2 SLC30A10 TBC1D13 ZDHHC20 ASB3 MAFF ZC3H14 GMPPB STAU1 TRIM7 THNSL2 RPA1 FAM110B CENPL SUDS3 BAIAP2L1 SEC22B COG6 TSEN2 SLC25A15 EFL1 ETFBKMT LTA4H DEAF1 FBXW2 DUSP3 SINHCAF DHCR7 RIOK1 INTS9 TMEM106B CFAP251 APOOL DYNLT3 IFT122 HSF4 RINT1 HMGB1 DHRSX NOL10 CTSD FGF14 LAP3 SPTLC1 TOP3B ID3 ARF6 ANAPC1 POLR1F TRIB2 LIFR PIK3C3 UMODL1 USP1 ZNF341 NNT GBE1 LUC7L HSD17B12 PNPLA2 NARS1 PLPP6 DDX41 CCNF MEA1 FMOD CNOT10 DNAJC11 DCLRE1C MPZL1 PRPF38A CFAP57 ASPM SHCBP1 AIFM3 MANF KLHL18 HS1BP3 MAPDA GDE1 NFKBIZ RNGTT TFPI2 PCBP4 FHL1 ASS1 ETFRF1 AP5S1 SLC45A3 RGMB MRM1 POLRMT GOT1 CARD19 TXNDC17 HMGCR PMM1 ACAT2 RNF10 VSTM2L PEBP1 MXRA8 CXCR4 ZNF365 EPHX4 SYCP2 UTS2R DNTT MSANTD2 MITD1 PGRMC1 CEP20 ASNSD1 HGS SARM1 FBXO5 GPX3 MILR1 ANKZF1 CHST12 NME5 SS18L1 ZNF821 NPVF PUF60 LRRC42 NPM1 TACC3 EIF2AK3 SPINT1 ATP6V1D CEBPA PTHLH ATXN1 DDX59 ZNF770 RILP POFUT4 PLAU INKA1 PPIL1 TGFB2 KAZALD1 CFAP74 ALPK1 OSTF1 RBM25 RPLP1 CREG2 MIGA2 CEP41 SP3 IFITM10 TOB2 OLFML2A MRPS11 BARD1 CLUH RPLP2 IDS CEBPD PLEKHA1 ASXL1 KCTD21 CYP19A1 UBE2H TRAPPC2 NELFA KIAA0513 TMEM181 MRPS9 FBLN5 VSTM5 RECK MB DDHD1 DNMT1 CHMP5 NFXL1 SNAI1 GATA6 USP19 BORA ZRANB3 ARGLU1 LPCAT2 TUBD1 RGS12 AMT TTLL11 SPCS2 SLC9D1 NDC80 TMEM216 TIPRL NENF TMEM116 CCDC34 TACR2 RNF123 EDEM2 GNE ZDHHC3 CCDC186 KLHDC10 MACROH2A1 LYSMD2 PDHX RRP9 ALG6 PRDX3 LEMD3 NKAIN4 TUBGCP6 GPR68 CDK6 MPHOSPH9 CAPZB SEM1 UBR7 MX1 UQCR10 MFSD12 TAF3 THAP5 SEMA7A DNAJC21 CTDP1 ALKBH8 FAM120A IFRD1 PSMG4 SRSF11 NT5DC1 UMOD HM13 GEMIN2 NUP107 SLC25A43 CENPM LYPLAL1 NEMP2 RACGAP1 SGSM3 CAPN13 NIP7 RAB28 RAB3IL1 CFD AFF1 NPEPL1 ZFP36L1 APOD DENR SLBP SPRYD3 GEM TERT AKIRIN2 SMYD3 MFSD2B IRAG1 PRKN COLEC11 UBTD1 DNA2 RFC3 NDUFV1 GABRP IFT54 ANKRD34B VSTM4 SPHKAP SGPL1 UCK2 HEG1 NCAPG REXO4 RBX1 IL1R1 ALX3 ZNF385C DNAJC17 KIF4A MOB4 SDC4 GRPR LSAMP PI4KB MRTFB POLD3 ARHGAP6 VPS26A GLCE BCL6 CHST15 EAF2 NEXN B4GALT4 ZSWIM7 SAP130 ORMDL3 CDADC1 NOTUM PRKACB HELLS TRAF1 RPN1 SLC66A2 RAB14 FMC1 NEURL2 VPS53 TMEM35A MC3R BHLHE41

Column: Table1.XLSX-Sheet1-Table_S1_The_primers_sequence_used_for_qRT-PCR
Caption: Click here for additional data file
Genes (5): NNT GPR63 P2RY6 FST WASL

Column: Table5.XLSX-Sheet1-Cluster1_gene
Caption: Click here for additional data file
Genes (521): MFSD8 RBM26 PDGFA ZBTB5 ATG4D PHIP EPC1 SRRM1 HCFC2 SLC25A10 FBLN7 IMPG2 NFYA JADE3 EPN2 BEND3 OPA1 NSD2 HEXA LUC7L ATF6 TFPI2 AEN MRM3 NOP56 PRDM2 HAUS6 PUSL1 PTBP2 TIA1 TC2N ARNT ILF2 BOD1 DCAF1 ZFPM2 MLH1 USB1 PAN3 TENM3 COQ3 LRIG2 EMSY CHUK SBF1 RNH1 DDX59 ZGRF1 XPO1 SRSF7 GPAT4 CSTF2 UBN1 SPAG5 LRFN5 MCPH1 NAF1 APBB1 KIN RBM47 TIRAP CHD1L CNNM4 EED EMC1 TRNT1 SOS1 TLE1 KTN1 PCID2 SZRD1 TSR1 DUS3L PANK2 LPIN2 EXOC3 TMTC3 PARVG TCTN3 TMED5 USO1 RBM25 PEX12 SETD5 ZBTB6 HNRNPM VEGFC SLC37A2 PDPR SCFD2 ATM CHEK1 ASXL1 MAPK1 KIF11 ICA1 STK16 P3H4 NUMA1 CHD6 TRIT1 VIPAS39 BPTF RIC1 SUGP2 TLK1 ZGPAT NAB1 MIIP KAT2A TLE4 TXLNA RCN2 MED12 GGT7 CNTRL SSH1 NEK9 PSIP1 RMI2 EZH2 DDX51 C5orf15 AHI1 SENP1 PTPRS NUDT16L1 SLU7 NSD3 CSTF1 LEMD3 NHEJ1 LDHD GGA2 TEX10 MATR3 TAF5 BRPF3 KIF2A FBXO2 NAT9 XPO5 P4HA1 OPHN1 TRAM2 WDR3 ZFX UBAP2 BMAL1 LRRK2 CENPC PIAS1 STAG2 RNF6 IHH DIP2A SMYD5 BRCC3 ELL2 SLBP RXYLT1 ATRIP LGR4 MDM4 MDC1 FCSK ING4 BAZ1B LPAR4 IWS1 PUM1 NOC4L NR2F6 KRTCAP3 WRN DDX46 POLR2B BCL9L FOXP4 EVC BUB1 TNIK BUD13 UBL3 PTPRA HDAC3 ATG2B UBQLN2 TRPS1 TAF4 KAT6A KLHL7 KLHL5 KCTD3 CHD1 RPRD2 SUZ12 DPP8 SGSM1 LCMT2 BECN1 SAFB CTC1 MTMR7 BLM HEXB TYW1 FARP1 AP5Z1 DDX27 AUTS2 NMD3 MEF2A BDP1 SPEN NSUN5 E2F7 CLSPN SKIL GRB10 TULP3 SIAH2 CUTC HADHA SON PCSK7 PCNT BRWD1 FSD1 ETAA1 NAA16 ZC3H6 OPLAH ZUP1 IREB2 BCOR NAGPA RBP2 MON2 BAZ1A FBXL2 LRP5 TNIP1 TOX2 TTI2 FURIN ST7 GPN1 SF3A3 RC3H2 GON4L ATAD5 SMAD4 PTER M1AP ELP1 CEP89 DDOST GNAQ STYX NCOA5 PIGS LPAR1 PLCL2 KMT2C FAT4 TADA3 AP4B1 DGCR8 MTCL1 FKBP6 SRSF1 TRIM9 EHMT1 COG4 HTRA3 KLC4 FANCA PLCB4 HNF1A SRSF2 XPC FANCG RIOK1 RPAP1 VPS11 TFAP4 DNMT1 ALG3 MMS19 PRR11 PURA PDE7A CHEK2 PEX16 SENP2 HMGB1 BAP1 ACY1 TRAIP DSCAM RAB6B FGD4 RPF1 TET3 NOL8 CBL MCM3AP SLX4 SUN2 ZBTB2 UBOX5 HDAC4 CDKL5 POC5 SRC DCUN1D1 ITPA RAPH1 AJAP1 RNF44 HMGB2 SPSB3 PNPT1 GZF1 TRMT11 SF3B1 OXLD1 GSTK1 MLEC PABPC4 PPP1R12B FZD4 PAQR3 NINL MIA3 RRP7A NEK1 TRPM7 MLST8 MRM1 RBM22 WASF3 OXSR1 COQ2 ICE1 AAMP CDCA2 SMAD6 SUCO CCNT2 CEP95 MBD5 SMAD9 GPAT2 TAF1D SDC3 EWSR1 RRP12 PTTG1 INTS7 ZPR1 CHD2 CHERP DMD RRBP1 PYGB PAAF1 TERF1 TRA2B KMT2D NFYB PNISR TOP3A E2F8 ADARB1 HTRA1 ZDBF2 CPSF1 RGL1 WHAMM CCAR1 FHAD1 RSF1 SYNE2 DCLK3 CDK12 CYLD AMBP PHF12 ETV3 PARP1 DHX30 FAM3C MTX1 DHX38 MED24 HDAC8 SUPT20H DHX57 TUBGCP6 ILKAP LDLRAP1 ZNF84 SPPL3 CDK2 ELF2 HTRA2 RBM6 CANT1 NELFB PROC ACADS MYO9B PCGF6 SART3 IDS TYRP1 YIPF3 SYNJ2 PDZD2 ADNP2 TLN1 TTC14 PEX6 P3H1 RAB6A TCAF2 QSER1 DGUOK BRD8 CASC3 TSC1 SIN3A AHCTF1 RGS12 YLPM1 CPT1B CXXC1 CASP9 SIK3 MKS1 TTC17 CEP83 LMAN1 PDRG1 MYOCD RCN1 MALT1 PHTF1 RRP15 NLK LSM8 MARK3 WLS UBN2 LAS1L EDEM1 MGRN1 ATL2 NEMP1 UHRF2 RNF10 PSMC3IP MPRIP HNRNPK MLLT10 SMG5 TLN2 UAP1 TSN NR2C1 ITSN2 CHST3 ERP44 BROX WFDC1 ASPM CCND1 PRKDC DDHD1 STC1 POGLUT2 POGZ CD9 U2SURP MED16 HDHD5 FEM1B RRAGC BTAF1 PUS3 TRIB2 REEP4 PWP2 MTF2 MCCC2 GCC1 PCIF1 MTO1 CPNE8 CENPN RREB1 ALG6 SCO1 DUS1L RCOR3 SLTM ASB13 NCOR1 TOR2A FANCE LRIT3 WEE1 TJAP1 MIS12 SMAD7 PRXL2C HM13 ELF1 MACF1

Column: Table5.XLSX-Sheet1-correlattion_gene_r0_8
Caption: Click here for additional data file
Genes (15): ATL2 MPRIP LRIT3 PCNT FSD1 GNAQ APBB1 UBAP2 TFPI2 STC1 MTCL1 PPP1R12B NUDT16L1 RIOK1 KRTCAP3

Column: Table5.XLSX-Sheet2-correlattion_gene_r0_8
Caption: Click here for additional data file
Genes (23): ISCA2 TSC2 RBPJ SGK1 ERVW-1 EVL NDST4 ID2 NPC2 MYO1C GOLM1 NR5A2 RAP2B NEXN MASP2 NIM1K BASP1 ZMAT4 GALR2 HEY1 CNN3 GCAT H2AX

Column: Table5.XLSX-Sheet3-Cluster3_gene
Caption: Click here for additional data file
Genes (881): DSE TPPP ATG4B ZYX FNIP2 PRPS2 RAB19 DUS4L ADPGK RHOU PDCD4 WEE2 ST6GAL2 POLR1F RAB4B ISM2 DZIP1 HMGA2 EFNB2 DLG3 MTUS1 QDPR PXDC1 AIFM3 COPS4 KIZ PAX9 MLEC ASZ1 EPHX3 ANXA2 CBS FNBP1 THSD1 ANXA11 APLNR CHKA MOCS1 LY6E GTF2B MDH1B BANK1 MGMT RXFP1 COQ5 SURF2 KRR1 KITLG TGDS ARL6 PGM1 RND1 RUNX1T1 SLC25A37 TPRG1L ENPP1 KANK4 HSPB8 PDE3A MLIP EOMES DNAL4 UBAC1 CLIP2 MXRA5 FABP7 CDC42EP3 WNT9A MCAM BDNF CBARP PMP22 RGS11 MDGA1 BIN2 NDEL1 ALDOB TENM3 RD3 SUMO1 AXIN2 RAB10 STIM2 LHX6 IKZF1 HAUS3 WDR19 VBP1 GGT1 KCNC4 XKR8 CLVS2 GRHL1 COP1 KCNG3 CCL4 WDR35 EWSR1 AIF1L CDC6 DBF4B SNX11 AHR ARAP2 KCNN3 ADAP1 ALCAM APTX CIRSR IRAG2 EPHA3 PLCH1 PLCG2 NAT8 GSG1 STUM GRIA3 AGAP3 GPC3 DLL1 KCNU1 DCTN4 SRF DCTN3 PLK3 JAG1 ATAD2 SMC1B CBLB UGT8 C3AR1 RALA STRA8 DCUN1D2 WWP1 FIGLA PCDH1 VWC2 N4BP3 CRLF1 FIBIN TRIO UNG DSG2 PTPRE ADAD1 NUP85 CORO6 ETS2 NRG3 ANXA8 TRAF5 HIP1 DAPL1 ATRX DMBT1 LCP1 ST14 BCAS1 KNSTRN LSM5 DEUP1 KNG1 TFG TEC MYCT1 EEPD1 CTC1 RTKN2 WDR46 GPSM2 FZD8 ALG13 ESAM COMP STMN3 SETD6 LMO7 CD3E VAV1 RBCK1 SIX4 CDC23 NSUN6 TELO2 RPAP3 RBM44 DVL3 KDM3A PROS1 MPDZ MCTP1 NSMF CDKN3 MCM5 FSTL3 MYLK CAV3 DDX41 MISP CD7 TIPIN TAB1 GRM7 DDX18 ATG4A THYN1 WWP2 GPM6A SIRPA CR1 SNX16 ATG10 WDR25 LIN54 CMC1 SERPINA1 ORC1 CPSF7 FZD3 CASS4 RND3 CHST1 ASAP1 NTAN1 PINK1 SGO2 SZT2 NFAM1 HSF2 RGS5 LYST EGLN3 EZH1 GFOD2 SALL1 PER2 TAF7 NOTO CNBP KDM2A CCKAR BARX2 GRIP2 CCND3 NFIB LAMC3 KCND2 YRDC ERO1A VAV3 TSPAN2 TMCC2 PAX3 GOSR1 BMP15 SOX6 MAFK WASHC1 GGPS1 COCH NUTF2 ESRP2 FBXW5 TPCN1 KALRN CARM1 EFHB UTP25 NCAM1 TGFB2 ILDR1 NKD1 ARL15 VAPB ZNF3 CLDN1 TPGS1 IRAG1 RSPH3 DNAAF2 CENPU SATB2 EDNRB RERG NUDT4 NOC2L GNPAT HNF1B PHF19 AMT NLGN1 TMC5 AMN1 NXN DPYD PRPF19 TAF5L KDM7A DISP1 CPEB1 ATP23 NOS1AP ARMC9 GAN VEGFD CCL5 NUAK2 MGARP TNIP3 TBX1 CGNL1 BLNK GPR12 RIC8A PRPF3 PATJ MARCO FMN2 TMCC1 MEGF6 CTIF MPZL3 IKZF3 BTBD2 WIPI1 ETNK2 HSPA1A BRAP ENC1 SIM1 NUFIP2 CDO1 SCN2B PLPPR5 PTPRN KLF2 ST3GAL3 MAFF ZXDC GCM2 TOE1 FBXL5 WDR75 USH2A OSCP1 E2F6 GLI1 SFXN4 TLL1 LARP6 CCL2 PRR35 P2RX7 DOK7 DLEC1 CPNE3 BMP6 LSG1 MMRN2 SDR16C5 MYO1D GSTZ1 LMX1A EIF3I ASB6 ARMC7 LAMA4 SETX PLAT EPHA7 ACOT7 ITPKB BBS12 SNX7 FOXC2 RAMP1 NDP DBX1 IFT54 MYBPH CBX4 EDF1 TTLL9 AKTIP ABTB2 CLRN1 TMCO6 CCDC88C SLC66A1 WWC1 TYW5 TRIB1 PRRX1 SYAP1 OTUD1 TCF24 OSER1 GFRA2 FAAH2 DOK4 AGTR1 RIOX2 MCF2L VDR SLC31A2 ANO9 FMN1 ELOA TIE1 SUPT4H1 PABPC1L ATP6V1D GCNT3 FAF2 NIPA1 XKR6 MERTK TMPRSS15 SBDS DRD2 GIGYF2 TBX20 VPS29 RRS1 MAP6 SERPINF2 PLAAT1 CCNG1 NXPH2 TACC2 UPB1 ECD MICU2 BCAR1 BMP2 NPTXR GNMT KIF25 ITIH5 KCNB1 RFC1 MATK PKD2 ADGB GATD1 TENT4B ARL4C GATD3 LDB1 DDX20 RGCC LUM INHBC AAAS RNLS GRM4 EPHB1 KCNQ1 OSTN PPRC1 CD34 NQO2 PRDX6 RBM46 PLIN1 PPDPF SALL4 CIAO1 GPR37 RDH16 UGDH GLIS2 ABCG1 UNC5A DUS1L ATG9A CDIP1 CBY1 CDC5L TTC34 PRUNE1 PRL ESCO2 FLOT2 HERC2 TPRN ING3 WSCD1 BRCA2 TRABD2B JPH1 RIBC2 FEV PTPRD NEFM HES1 NUP35 DDAH1 PDGFB UBTD1 TACR1 THAP7 LRP11 RFC5 GDF10 APOC3 ABCC9 PLEK APBA1 FTO MCMBP STX3 LPIN2 RNF41 PDE7B LHFPL6 JKAMP IRF8 SH2B2 ADCY7 DCTN2 CALR JUN UPP1 NPR3 GDPD2 ACE SSU72 DSC1 SFRP1 SLC25A6 SLC25A15 AURKA PRDX1 RGS22 GAB1 LIMK2 NID2 AMOT GEM ESRP1 ALYREF MOB2 TTF2 ID4 HMCES SMG6 AGRN PELI2 SNF8 NUP98 CRCP PLIN3 TWNK XBP1 CXCL8 TPH2 SATB1 HMOX2 RIPK2 HLF SPAG6 SVIP REEP6 MEIS1 ATL2 SGMS1 EPHA4 S1PR1 PALM S100A6 TESC CCNF RSPO3 FREM1 RFWD3 DDX47 BMP2K CLSTN3 ACAD8 PEX10 HINFP PARD6B SYTL1 FZD10 DAW1 EVI5 NR3C2 CIITA FGF1 CEP85 UBTD2 EPAS1 SLC25A26 CSRP2 TAGAP PREX2 DMAP1 BEND2 SCMH1 MAEL PRRG4 NPY ROCK1 GAS7 ABCG2 VILL SARDH MCTS1 ENPP4 GCH1 SFRP4 FGF16 SETD4 NUB1 NPY1R RXRA NUMB NCKAP1L DHDDS MICU1 ECM2 RAD9A BBS7 TJP3 CD86 YIPF7 TENT4A RILP ASB1 SNX14 MITF AAR2 MAPK8IP1 CFAP221 NGF FOXL1 MED8 LBH CPAP TDRD5 ILK PLIN2 AASDH BAG3 OXSM ORAI2 UVSSA ZBBX WDR72 NCBP1 PLPBP CERS6 MORN4 GNAI2 CCNY TARBP2 CHMP5 REEP1 GATA2 PMF1 CBL TICRR DDX49 PRTG MYCBP TRAF3IP2 TRPC3 WDR33 RHAG DUS2 ANKS6 BMP5 P2RX5 AIMP2 TIAM1 MREG NR1H4 RHOV GLTP EGR1 GATA3 IGFBP3 IFFO1 SNX31 PTGES VPS51 NEIL3 NOL6 GAS6 NEK2 ERVW-1 DOK1 PANX1 CNTFR NRBP2 TWF2 TIGD3 ASCC2 FBF1 IPO13 OAZ2 TMEM9 PAMR1 PMS1 CDT1 DDX4 IFT57 WDFY4 AGK RND2 KLF9 NAAA FADS2 CBLN4 TDRD6 TPM1 IRX5 HBEGF ST6GAL1 FADS1 OPN4 DRC10 BACH1 CFLAR ANAPC10 CLIP3 TRIM3 TGM6 TIMM9 GFRA1 FRMD6 APLF GSTO1 DTX4 USH1C ABCA5 TMPPE SAP30 BTK RTEL1 SNAI1 PSMG3 ST8SIA6 BMP3 GIN1 SYTL3 HACL2 ETV1 KLF11 WBP1L PKP3 SHC3 NUP62 CENPP ARSD BPIFC GNA12 BTLA CH25H KLF15 CLIP1 KLHL4 ACSL5 TRAF3 RSPO4 MRTO4 PPIL6 CYGB DTX2 RIN2 HCK CDAN1 LYN PCDH9 HEG1 HGSNAT RBX1 WDR47 STOX1 SNTA1 SSPN FHOD3 HNMT NCOA6 P4HA2 NOB1 UBA1 PERP PHC2 NUDT9 FA2H TBCB NANOG CCNO TNK2 CNTD1 STX6 CEP55 PLK2 TCF20 CHAC1 PKN2 STAB2 HEYL ADD1 GDAP1 ATP9A ECI1 PDCD2 FRYL NSUN3 PTPRM POFUT3 ARL1 PYGB UNC50 RGP1 INSR SPON2 PNRC1 DAAM1 ABCC4 CHPT1 PBX3 COG1 FBXO5 GADL1 TNIP2 LHX8 LEF1 HPS6 AREG ENDOU CDKL2 CNGA1 SFR1 VAV2 ZP2 UTP18 PTPRO GIPC1 SSNA1 FRAS1 EOGT CWC25 SAT1 MYO9A FGFR4 MST1R DPH1 RXRG MYO1E NEFH SPAG1 ACTN4 MOS GNAI1 CCND2 MAFG DPP10 TCF25 UCHL3 CEP68 PAWR RBBP7 ACMSD PEF1 HRH2 SLC35C1 POC1A HGFAC NMT1 SGO1 GSDME HES6 LMLN PLCL2 TERT WWC3

Column: Table5.XLSX-Sheet4-Cluster4_genes
Caption: Click here for additional data file
Genes (923): HAGHL VOPP1 NECTIN3 NOA1 ARFGEF2 LIMA1 ERN1 CENPL TAF15 MCM4 POLR2C DDA1 PPP2R1A KPNB1 LDAH ERI2 MCEE COPS7A NIPAL1 HCCS SPSB4 KIF5C ALG12 HES5 PI4KA EMX2 CRY1 SELENON DMD GCNT1 ESCO2 ADAT2 UBE2K SYS1 NUP88 NIPBL ABCA3 PIN1 RDH14 TPD52L2 GPN2 MNS1 WDR45B COQ8A NSMCE4A BCAT1 MLX CCT6A SECISBP2L UBE4A TM2D1 IFT52 INTU HEY2 GDE1 TNPO3 ZNG1A UTP20 BIRC6 CREB3 UTP25 MRPL58 NDRG3 NUP42 TMTC4 SENP8 DDX31 SACM1L PARM1 TGS1 SGPP2 DRP2 SKA1 TOR1B CLIP4 TSSC4 TTK STN1 PPM1A WDR43 SELENOI PIGX AADAT PACS2 UBR5 WNK1 DPP6 RRM1 GDPD1 SMARCB1 ANAPC16 PDCL3 MTMR9 SDC4 TIMM23 FOLR1 EIF3J MCM10 FBXO25 LZTS1 EIF2D PUF60 LAMA1 ACTN2 FBXL7 AP5M1 MAP1B APOBEC3H WBP11 SBNO1 TSG101 IFFO2 EXD2 HSPA9 NET1 ULK2 SGK3 TFAM EPG5 RET FBXO3 DHX30 DGKB CAND1 RCAN2 UBAC2 POLR3B CHAF1A ORC4 NAGA PATL2 MAGI2 SHC4 BPNT2 ITIH2 FBXW8 OVOL2 SCFD1 ASCC3 MEGF9 GDAP2 NALCN EMG1 DCLK2 SRP68 E2F5 THAP1 EIPR1 FRYL ABCF2 KLHL8 ATP6V0A1 IKZF2 FBXO21 NCBP2 RBM7 SPAST MTPAP VAMP7 INIP NBN MROH1 JAM2 KDSR FOCAD LRCH1 KIF23 SF3A2 COG6 TPM3 EPHA1 PHYH PTCD3 WDR1 PIGQ HRH3 PECR NCLN BORA MAGI3 RAB5C WDR77 EYA3 EIF2A CRADD TOMM34 PIGG ELL NRDC HOOK1 GNPTAB RAMP3 TMOD1 CGAS SNX1 TXNRD3 OMA1 CLSPN BUB1B PEX5 MTX2 SEC62 MAPK8IP2 CCSAP ROGDI WDR44 PAIP1 ERCC5 PGAM5 KLF12 CYTH3 MTFR2 RNF14 ACBD6 MSH6 PPIG BSDC1 VPS35 ESPL1 PASK VPS25 GLOD4 DET1 MMEL1 BZW2 GRSF1 WFS1 HSF1 CAP1 CBS APBA1 HHAT SNX4 LARP4 GPC1 SMG7 SCAF8 IPO11 PRR5 ATG3 NUDT21 NUP43 NF1 CLYBL AMPH BIRC5 UTP23 LAMA3 CHKB ACACB CENPI SFI1 MIPEP CIZ1 MLXIP PHF5A TPTE2 PICK1 AP1S3 RASA3 NOP2 LZTR1 RBPMS HADHB FKBP4 FLII BTBD1 CDR2L SF3B3 THOP1 ECT2 YIPF4 LEPR TPGS2 MCF2L MTOR RIF1 STX8 ALS2 RNFT2 NEMF DCAF5 BIVM UPF2 PJA2 GPR39 XRCC5 PISD GGA3 WDR91 STAG2 CHTOP MPHOSPH10 NASP VPS53 GNAS POLR1C RPP30 MTCH1 MUL1 FUBP3 GRB2 PYCR2 DSN1 PTPA APOA4 GSAP NDE1 PEX2 RHOC DIP2B RAB24 PTBP1 CHAF1B MUTYH MTG2 DOP1A KAT7 LSM3 ELMO1 EDEM2 FSTL5 CNTN2 SENP5 RFC4 KNL1 EPN3 SGSM3 IPO8 TRAF1 WNT6 MKNK2 MPDZ G3BP2 CBR4 DHX40 BBS4 YIPF1 LYST AIFM2 SCRIB COPA TRMT1L HADHA FANCI MYRIP POLR2I DSEL SP4 SYNE2 VAC14 RGN VPS39 SRP72 KIF4A ITSN2 TYRO3 TMX1 REXO1 STRAP CDK1 RAB7A GINS3 DTL TDRD7 GLMN HDHD2 JMJD6 TTC9 HSDL1 NDC80 SNX12 MCM8 DTNB KDM3B RAB36 PRC1 KERA NCK2 TPRA1 PGAP3 CAPS2 NDC1 WBP2 OGG1 CLN8 PGM5 EP300 WDR53 RIOX2 NTNG1 GBF1 RAB35 MMP28 STYK1 RHOF CENPO SARAF COX18 MCCC2 CEP41 HAUS1 TAPT1 RRAGD COQ6 CLPX SAMM50 KIF15 MCMBP GID4 DDX17 ARL6IP5 RBM38 FETUB SMG1 C2CD5 WT1 PSMD3 GNAI3 HERC2 PXMP4 PTPRF CIP2A CDS1 WDR82 KCMF1 SAMD8 GPN3 TRHDE IFT81 E2F1 SIN3B PIN4 SPG7 LONP2 XYLB E2F3 TRIO MSH2 NMI HMCN1 KAT6B WASL POLR1E RUFY3 WDR37 HCFC2 RAB1A PSME3 SGMS2 NUF2 APH1B CEP76 ITPR1 VHL DPY30 CDCA3 MED7 SYNM SNX5 RFFL ATP6AP2 TTLL5 UBE2A KNTC1 GPR83 UVRAG COG4 PDCD11 EXOC8 VPS26C B3GALT4 SYF2 CCM2 UBR4 NCOA7 SCLT1 CEP97 MET RALY NCEH1 DNLZ ZZEF1 DECR2 LACTB AVL9 ABL2 SRP54 BRD3 INO80 ERI3 KDM8 KYAT3 RAB32 EPHA6 G2E3 PAFAH1B1 FANCM EXOC7 EFHD1 MYO3B PA2G4 GINS4 LRP2 CWC15 BAHD1 FAXC HPSE SASS6 GGA1 LRBA ABRA SBNO2 PTER DOCK7 DPH6 SKA3 TACC3 SSH2 NOLC1 DCAF6 TACR3 CTNS PUDP GFM1 CARF BIN3 KDM3A POMT1 NUP93 HMGCL CERS5 PRDM4 DOCK9 AASS KIF24 SGTA GABPA AKAP1 IPO9 AP2B1 SETD9 ZNRF1 NFX1 TXNL1 CNIH1 CENPP SLC25A14 PSMG4 MYSM1 CENPM DPEP2 TRAP1 FAM234A CDC20 HID1 SUPT20H LMCD1 HPRT1 FOXO4 SLC18A2 STIL MAP7 STK10 DRG1 CNNM2 STIM1 SIL1 MCM2 ALDH18A1 MELK ING2 ITFG2 MOB3A PIAS4 ADHFE1 ORC2 GCN1 RALB BARD1 SMCR8 AQP3 KSR1 SS18L1 CCNA2 POLR2D AGPS SMC4 NSUN4 SENP1 ALMS1 GSX1 KLHL3 NSG1 DERL1 RAB14 LSM4 DTX3L ERMP1 TTI1 UBE3B KCTD9 AIMP1 CENPK MGME1 ARL8B SRPK1 TAF11 PPID ABCB9 SULF2 PSMD6 GATA4 NUP50 ATAD1 TEX2 ANK3 SNX27 WDR81 HERC1 MKLN1 NFYC CLGN TPX2 EBNA1BP2 CLPB SUMF1 ANXA6 GTSE1 DPH7 POLR3E RRAGA ST7L TTPAL VLDLR DCTN1 CUL2 OGA DCAF4 MYEF2 INTS14 AGAP1 ZNF592 DAPK1 DGAT2 EIF3A FANCC BMS1 PDPR PGM3 IPMK RPA2 UMPS RP2 BUB3 AAK1 SLC71A1 RTCA SETD3 PLK4 TUT7 TBL1X CAP2 RAB3A COPB2 COPS7B CLCN5 TIMM22 PGAP2 CEP57 NEFL CAPSL DDX1 GLRA2 MAP4 COPB1 FAAH ANLN CDC7 MED1 PLOD2 EDC3 CKS2 PARL TAF3 CHIC2 TRAF2 PTS SPOP EXD1 MED26 CUL3 NTPCR PDCD6 NUP58 NFXL1 VSTM4 EXT2 CEBPZ INTS10 MED15 EXOC4 NIPA2 KIF11 NEDD1 SPRTN FKBP8 ABHD8 PHTF2 ASB7 ACTB MED14 CHD4 EIF1 ABCC8 RUSC2 STK24 MVP SLC30A9 PALS1 HPS5 RRN3 LPIN1 FUT8 PLK1 PCNA PANK4 ACADS APOO H2AC25 DTD2 ATE1 CHP1 ABCA2 CNTRL CUL4B PBLD TANC2 BRCA2 TOR1A RSU1 CR1 ASXL3 NTAQ1 CPSF4 CLCC1 STX12 PGBD5 POLR3H PDS5B PTCD2 P2RX4 SARNP RHNO1 IVD SMC6 LDHB PSMD4 TRPC4 BNIP2 NAA15 GAS2 PPM1L SOCS2 PMM1 MASTL H2AZ1 TTC27 DESI1 ARIH2 SURF1 EAPP UBR7 DYM FGF22 VAMP4 PTTG1 DCTD SMAP1 BCL7B TLK2 SESN3 TUBGCP4 CSE1L NAT10 NUDT5 HTT ARF1 WDHD1 INTS7 CPT1A PPM1J GIPC3 WIPI2 PDK3 TACC1 PSMG1 CMTR1 HYKK CDK9 FZR1 CFDP1 CPAP UBXN4 CLCN7 NCOA6 PEX3 UBAP1 SF3A1 SNX3 RPA1 SMPDL3A TXLNG CWF19L1 TRABD TLCD2 CD82 PDZD8 CLINT1 DHX33 BDH1 LRP1 PTPRB ETFRF1 FOXJ2 CHMP7 UHRF1 IVNS1ABP PPM1M KDM5A CKAP2 KIF14 RGS9 LRP3 BCAS4 UCK2 DRG2 TRMT61A SCRN3 PREP PALB2 PPP1R13B CNGB3 KIFBP RAD54L2 VDAC2 CTCF CDC45 PKN2 WNT8B ITGAM CERS2 REXO4 WDR36 UBP1 F11R NME7 FAIM2 COPG2 ERAL1 FRS3 TFB1M CSTF3 CLN5 HJURP TRAK1 EDA ERCC6 ATP6V0C DENND11 VPS45 CER1 KCNC2 MED10 LATS1 KIF2C FBXL8 EPDR1 FANCL UBE4B AVEN IDH3A HAT1 CNOT1 BRCA1 RPIA CENPT COX20 MLLT3 FANCB PIGU AHSA1 WDFY1 IQUB TOM1 KCTD8 DPP9 MED19 PIF1 WDR62 CETN3 RPTOR POC1B STK25 NOL7 UBA1 SYT17 TESK1 WDR73 PER3 AAMDC FAN1 KIF1A INTS11 NUSAP1 NCOA1 ZCRB1 SPC25 PARVB TCEA2 EXO1 STBD1 AFG1L

Column: Table5.XLSX-Sheet4-correlattion_gene_r0_8
Caption: Click here for additional data file
Genes (62): UTP23 DSN1 EMX2 TTC9 BRCA1 SEC62 HRH3 EXOC4 NECTIN3 PECR MNS1 LRP3 WNT8B RBM38 BCL7B KPNB1 SGPP2 BCAS4 DNLZ COQ8A WNT6 PEX3 PSMG4 EDC3 ABHD8 CER1 RHOC PLOD2 DOP1A HEY2 RHOF MMP28 FAAH EMG1 EXO1 COQ6 ESCO2 RIF1 WNK1 VLDLR DRG1 SRP72 PGM3 SIL1 RAB24 SYF2 ARL6IP5 THAP1 STX12 RBPMS FKBP4 RAB32 PSMD3 SYNE2 WBP2 MAP4 CENPL COX18 STBD1 POLR2C CHMP7 SPC25
